Paper: PMC9889805
Source: Rummagene, which extracts columns of genes from supplementary tables. Genes are given as human symbols even where the study used another organism, and not in the table's order.

Column: 41467_2023_36005_MOESM7_ESM.xlsx-Supplementary_Data_5b-Symbol
Caption: our observation in tumor tissues, we found proteins that enriched in MAPK signaling pathway (ERK**5**)  Supplementary Data 5
Genes (178): EXOSC5 TIMM8B PFKFB1 PRPS2 ITPKB TRIT1 TAF9 ANTXR1 PARD3 EMP3 PSMB5 PRPSAP1 ATP6V0C DBN1 SMARCAL1 SLC4A8 PARP10 TTYH3 RAB3IP SLC25A52 SPART PFKFB2 NDUFB11 DRAM2 KALRN AAMP DCAKD MT1A PPM1L RPS19 CACNB4 SYNE3 ADAP1 PTGS1 POFUT1 TMPRSS11E SLC23A2 BCKDHA KRT9 RFX3 DDX4 ZC3H18 H2BC1 PPAT ARL6IP4 TLR1 CD300LF WWP2 NAA35 PRPS1 DLG3 ATP13A2 CSNK1E AFF4 WWP1 LOXHD1 TKT UBE2V1 DYM CEP104 ZDHHC13 UXT ADGRE2 ACBD5 ARFRP1 MTHFD1L MAP7 RFC5 THG1L CACNB3 APEX1 RPS27L EXOSC1 LMBRD2 ZFYVE26 MARF1 ANAPC5 SYT11 GGPS1 PTPN11 CDR2 TLR6 SLC48A1 APLP2 FANCI ZYX RPL22 PPA2 RBM8A NEK3 UBE2V2 CENPB PWP2 SCAPER CDK6 COQ10A MYG1 PFKFB3 CLMP PRPSAP2 WDR59 MINK1 MAP2K5 NCBP2 ATP11C HASPIN MRPS22 TTC39B VIRMA MAP3K7 IVL NEMF AMACR ASRGL1 ZMIZ2 NAE1 MKI67 ADPRM CACNB1 DDX54 PPT2 RABL2A C1orf35 EHD4 HCCS GRK2 L2HGDH ADAM17 PDK3 STAT6 NDC80 CWC22 NACAD FOLH1 KIF11 EXOSC9 SCARB1 LIF CARS2 USP40 PRPS1L1 CYLD EGFR TIMM10B CRTAP MAN2C1 MT1H CDK2 CLASP2 XTBD1 COQ9 ARL4C LTN1 YME1L1 SEPHS1 CC2D1B RFC2 C14orf119 TPD52 ISYNA1 XPO6 TARS2 SGTA TM9SF3 KIAA0319L VTA1 GIMAP7 PCDHAC2 TIFAB AVL9 SLC25A51 ACTR8 PEDS1-UBE2V1 PCK1 BRD1 DCBLD2 KRT12 MTCL2

Column: 41467_2023_36005_MOESM7_ESM.xlsx-Supplementary_Data_5d-PDCs
Caption: our observation in tumor tissues, we found proteins that enriched in MAPK signaling pathway (ERK**5**)  Supplementary Data 5
Genes (41): MCM2 ERBB2 MAP2K2 PRPSAP2 EPHB1 PRPSAP1 PFKFB1 MCM4 PRPS1 ADCY6 MAP2K5 ADCY4 PFKFB3 PRPS1L1 APC PDK3 PDK1 CCND1 CENPF CENPE PPAT MAP2K1 SLC2A6 SLC4A4 CDK2 RBKS MCM3 MKI67 ERBB4 EPHB2 MAP2K3 ADCY2 MAPK7 TKT SLC4A1 EGFR ADCY1 PRPS2 PFKFB2 RPIA PDK2

Column: 41467_2023_36005_MOESM9_ESM.xlsx-Supplementary_Data_7a-Gene_Symbol
Caption: cell proliferation, PDCs were derived from patient samples (Glioma #28: CDKN2A/B homozygous deletion, Glioma #1**7**)  Supplementary Data 7
Genes (29): CDKN2B MCM4 EIF2AK4 MDC1 MCM5 MSH2 MAD2L2 APC CNOT2 BAX PCNA AURKB MAD2L1 MCM7 BRCC3 XPC TOP2B PML MCM6 CNOT1 MCM2 MKI67 CDK4 BABAM1 TOP2A TP53BP1 MAD1L1 CDKN2A CDK6

Column: 41467_2023_36005_MOESM10_ESM.xlsx-Supplementary_Data_8b-Proteomic_exp_NO_fo_tumor_tissue
Caption: MAOB showed most significantly positive correlation with HIF-1A (Supplementary Fig. 14G, H, Supplementary Data **8**)  Supplementary Data 8
Genes (12): PYCARD NFKB2 GSDMD NFKB1 CASP1 DHX33 TLR6 APP CARD8 TLR4 CD36 NLRP3

Column: 41467_2023_36005_MOESM8_ESM.xlsx-Supplementary_Data_6a-Patient_No
Caption: Genomic and transcriptomic information have been previously used to cluster GBM into subgroups1**6**  Supplementary Data 6
Genes (83): GABRB3 GRIA2 GRM5 KCND2 PLXDC1 SERPINH1 SEC61G NRXN1 STXBP1 SLC23A1 TMEM150B MARCO CACNA1B SLITRK1 KCNH1 ARHGEF5 RIMS1 KRT8 RARRES2 KCNJ11 RPL3L REM2 XIRP1 CACNA1E ADAMTS1 PCSK4 KCNG3 C1S COL3A1 PDCD1LG2 MUC3A DLG2 GABRA2 GABRA3 PTPRD MAN1A1 ITGA1 KCNJ9 IGFBP4 DLGAP3 CCN2 APBA1 KCNB1 TSPAN7 CD248 MRPS17 MYH9 COL5A1 KCNB2 GLRB IL32 HSPG2 COL4A2 ECHDC2 WNT7A DSP URGCP-MRPS24 LRRTM4 RPS6KA6 GRIN1 KCNH5 GNAI1 KLF5 ST3GAL1 TMEM140 NUDT17 GABRB2 SLITRK4 MUC2 ARHGEF35 MRPL52 SYN2 NEFL SLITRK2 SLITRK5 MYL9 NID1 LRFN2 CACNB2 CHI3L1 COL12A1 COL6A3 ERRFI1

Column: 41467_2023_36005_MOESM8_ESM.xlsx-Supplementary_Data_6b-Patient_No
Caption: Genomic and transcriptomic information have been previously used to cluster GBM into subgroups1**6**  Supplementary Data 6
Genes (35): CDK4 CDK3 GNB1 GNB4 FOXK1 CAMK2B KIT GRIA2 MAPK13 CAMK2A PDGFRA CDK2 DDX20 GRIA4 GNB2 CD34 CENPB VEGFA CD163 CD53 HDAC4 CXCL8 MAPK7 MCM2 DDX41 CD109 MCM3 CAMK2G IRAK4 FLT1 CDK1 BRD4 CD177 CD63 MCM7

Column: 41467_2023_36005_MOESM5_ESM.xlsx-Supplementary_Data_3a-Type
Caption: Interestingly, 15/187 glioma patients (2 GBMs, 1**3**)  Supplementary Data 3
Genes (29): TOP2A CDK2 ZW10 KIF23 RFC4 RFC5 CCNB1 MCM4 SMC2 MCM3 MSH2 NPM1 HDAC2 MCM2 NCAPD2 RHOA MCM5 SMC1A MCM7 PCNA TPX2 CDKN2A UBE2C NCAPG2 TMPO ATM GINS3 NDC80 NCAPD3

Column: 41467_2023_36005_MOESM12_ESM.xlsx-Supplementary_Data_10d-Patient_No
Caption: (T-cell-subtype: N = 60), and Im-S-3 (macrophage-subtype: n = 69) (Fig. 7A, Supplementary Data **10**)  Supplementary Data 10
Genes (32): FCAR GABRB3 AKT3 NFKB1 CDK9 CAMK2B GABARAPL2 CD33 GABRB2 GABBR2 CD274 CSF1 GABBR1 SMAD2 SOS1 HLA-C PPP1CC HLA-E HLA-A GABRA1 CACNA2D2 MMP8 PPP1CB HLA-B ACTR2 TLR8 ITGAX CD70 CD163 CSF1R GABRG2 PPP1CA

Column: 41467_2023_36005_MOESM6_ESM.xlsx-Supplementary_Data_4a-WES_exp_NO_fo_tumor_tissue
Caption: 76% vs 5%, GBM patients showed lower mutational rates of CIC (LGG vs GBM: **4**)  Supplementary Data 4
Genes (5): AXL PAK4 AKT2 ERF TGFB1

Column: 41467_2023_36005_MOESM4_ESM.xlsx-Supplementary_Data_2a-Hugo_Symbol; 41467_2023_36005_MOESM4_ESM.xlsx-Supplementary_Data_2a-Hugo_Symbol_1
Caption: bases covered by at least 10-fold in the tumor and tumor-adjacent tissues. In total, **2**  Supplementary Data 2
Genes (56): MUTYH ATRX PIK3R2 LEF1 GNAS ASXL1 RB1 RASSF4 IRS2 RSPO1 SFRP5 MAP3K8 IDH1 CDK13 AXIN2 GABRP KIT DMBT1 NOTCH1 MSH2 HES5 PIK3R1 UFL1 TNFRSF17 SPECC1 RARA GRIN2C EGF TP53 CSF1R NOTCH4 MCC TLR6 MTUS1 PDGFRA FCGR2B NOTCH2 DLEC1 FGF3 GABRQ BRI3BP BIN1 BRAF RET MEN1 GLI1 RNF43 LGR6 HIF3A BCR RASSF5 LGR5 NF1 PTEN EGFR IDH2
